Paper: PMC5478666
Gene lists read by software from the paper's tables and supplementary files (Rummagene). Names were converted to human gene symbols, whatever the organism studied; row order is not kept.

Column: 41598_2017_3682_MOESM2_ESM.xls-ST2-Unnamed_13
Caption: to increase the possibility of identifying true positive results. Single CpG-level analysis resulted in 53,37**1**  Supplementary Dataset 1
Genes (1171): ABCA4 ABCF3 ABHD10 ABHD16A ABLIM1 ABR ABRACL ABTB2 ABTB3 ACOT7 ACSF3 ADAM28 ADAM30 ADAM8 ADAMTS14 ADAMTS2 ADAMTS9 ADARB2 ADCY5 ADCY7 ADCY9 ADD1 ADGRA1 ADGRD1 ADGRF4 ADGRG1 ADM ADPRHL1 ADRM1 AGAP1 AGAP3 AGO2 AGPAT4 AGTRAP AHCYL1 AHDC1 AHNAK AHRR AIRE AJAP1 AK1 AKAP12 AKAP8 AKT1 AMFR AMMECR1L AMN AMOTL1 ANGPT4 ANGPTL4 ANKRD11 ANKRD23 ANKRD31 ANKRD34A ANKRD39 ANKS1A ANKS3 ANO1 AP2A1 AP2A2 AP2S1 AP5Z1 APCDD1 APCDD1L APOBEC3A ARHGAP1 ARHGAP12 ARHGAP24 ARHGAP30 ARHGAP9 ARHGEF10 ARHGEF19 ARID5B ARL15 ARPP21 ARRB2 ARSG ASAP2 ASCL1 ATAD3A ATAD3C ATF6B ATG4B ATP10A ATP11A ATP2C2 ATP6V0A2 ATP8B2 B3GALT5 B3GNT8 B3GNT9 B4GALNT4 BACH2 BAHCC1 BAIAP2 BAIAP2L1 BAIAP3 BANP BBS1 BCKDK BCL2L15 BCL7A BCL9 BCL9L BDKRB2 BEND4 BIK BIN1 BPHL BRD4 BRD9 BRDT BRSK2 BTBD9 C11orf87 C11orf91 C14orf93 C1QTNF1 C1QTNF2 C1QTNF7 C1orf159 C1orf185 C9 CA12 CABCOCO1 CABP1 CABP4 CACNA1D CACNA1H CACNA2D2 CACNB2 CALCOCO2 CALD1 CALHM2 CALM1 CAMK1D CAMK2A CAMKK1 CAMKK2 CAMSAP3 CAMTA1 CANT1 CAPN1 CAPZB CARD14 CASKIN2 CASP12 CATSPER4 CAVIN1 CBFA2T2 CBFA2T3 CCAR2 CCDC136 CCDC33 CCDC68 CCDC83 CCDC85C CCDC88C CCM2 CCNF CCR6 CCR7 CCSER1 CD28 CD300LG CD58 CD6 CDC25A CDC42EP1 CDH1 CDH10 CDH17 CDH18 CDH23 CDK15 CDK18 CDK2AP1 CDKN1C CDYL CELA2A CELF2 CFAP100 CFAP300 CFAP410 CFAP91 CFLAR CHDH CHLSN CHN2 CHPF2 CHST15 CHST9 CILP CIMAP1C CIMAP2 CITED4 CLCN7 CLDN11 CLDN14 CLDN19 CLEC3B CLN6 CLNK CLPS CMIP CNR2 CNRIP1 CNTN1 CNTN4 CNTNAP1 COL11A1 COL11A2 COL1A2 COL23A1 COL3A1 COL4A1 COL4A2 COL5A2 COL5A3 COL6A1 COL6A3 COL9A2 COL9A3 CPA1 CPA2 CPEB1 CPEB3 CPED1 CPNE2 CPSF4 CRACR2A CRAMP1 CREB3L2 CREB5 CREBBP CRHR1 CRISPLD2 CRLS1 CRTC1 CRY2 CRYGN CRYL1 CSMD2 CSNK1G1 CSPG4 CST7 CSTPP1 CTBP1 CTBP2 CTC1 CTNS CTSH CUX1 CUX2 CYGB CYP27C1 CYTH1 D2HGDH DAGLA DAO DAPK3 DCT DCTN4 DDAH1 DDR1 DDX54 DEAF1 DEF6 DEF8 DENND2A DENND3 DGKD DGKZ DHRS11 DHX40 DIP2C DIS3L DIXDC1 DLG1 DLG2 DLG4 DLGAP2 DMKN DMP1 DMRT1 DNAAF5 DNAH10 DNAH11 DNAH17 DNAJB12 DNALI1 DNMT1 DNMT3A DOCK6 DPYSL4 DRC9 DSCAML1 DTNA DTX4 DUSP22 DYNC2I1 DYRK2 DZIP1L E2F2 ECEL1 ECHDC1 ECM1 EDN3 EEF1D EGFL8 EHBP1L1 EIF3G ELANE ELL2 ELSPBP1 EMILIN1 EML1 EMP2 EPB41 EPCAM EPHA1 EPHB4 ERBB3 ERCC2 ERI3 ERMAP ERMN ERN1 ESPNL ESR1 ESRRA ESRRG ETS1 EVA1A EXOC3 EXOC3L4 EXT1 F3 FAAP20 FAM131A FAM13A FAM170A FAM180A FAM187B FAM193A FAM20C FAM53A FAM53B FBF1 FBLN1 FBLN2 FBN3 FBRSL1 FBXO40 FCHO1 FECH FEZ1 FFAR4 FGF1 FGF2 FGF23 FHIP2B FILIP1 FITM1 FLI1 FLOT1 FLT4 FMOD FN1 FNDC11 FOXI1 FOXK1 FOXK2 FOXP1 FRMD4A FSCN2 FSD1 FSTL1 FSTL3 FUCA1 FUCA2 FUOM FURIN FUT5 FZD4 G6PC3 GABBR1 GABRA5 GABRB3 GABRD GAK GALK2 GALNT1 GALNT2 GAS7 GCNT2 GCOM1 GDF10 GDPD5 GGT7 GIGYF1 GLI2 GLI3 GLIS1 GLIS2 GLRB GLT1D1 GMDS GNA12 GNB3 GNG7 GNPTG GNRH2 GP9 GPAT4 GPLD1 GPR132 GPR137 GPR20 GPR37L1 GPR85 GPRC5C GPX1 GPX7 GRAMD2A GRAMD2B GRAMD4 GRB10 GRHL2 GRIN2B GRTP1 GSDME GSE1 GSG1L GSN HAS1 HCAR1 HCLS1 HCRTR2 HDAC4 HDLBP HECW2 HFE HGS HHATL HHIP HIGD1B HILPDA HIPK2 HK1 HLA-DMB HLA-DPA1 HLA-DRB1 HLCS HM13 HMCN1 HMGN3 HOMER3 HOXA10 HOXC13 HOXC4 HPCAL1 HPGDS HSD17B1 HSDL1 HSPA12B HSPA1B HSPBP1 HTR1D HTT HUS1 ICAM5 IFFO2 IFI30 IGF1R IGFALS IGFBP4 IGFBP6 IGSF9B IL10RB IL13 IL15RA IL17RE IL18BP IL20 IL34 IL36RN IMPACT INCENP INF2 INPP5A IQCF5 IQGAP3 IQSEC1 ISYNA1 ITGA6 ITGAE ITGB3 ITIH5 ITPKB ITPR3 ITPRIPL2 JADE2 JAKMIP1 JAKMIP3 JCAD JUP KALRN KANK2 KANK4 KATNIP KCNA1 KCND3 KCNH3 KCNIP1 KCNIP3 KCNJ12 KCNK3 KCNMA1 KCNMB3 KCNQ1 KCNQ3 KCNT1 KCP KCTD14 KCTD5 KDELR3 KDM2B KDM4B KIAA0513 KIAA0930 KIAA1614 KIF1A KIF26B KIF5A KIF5B KIRREL3 KLF7 KLHL21 KLHL33 KNSTRN KRABD3 KRT85 KRTAP2-1 L1TD1 LAMA5 LANCL2 LARGE2 LAYN LCN9 LDLR LDLRAD3 LEFTY1 LETM1 LGALS3BP LGMN LGR6 LHFPL2 LIG4 LIMS2 LIPC LIPE LMO3 LMO4 LMO7 LPCAT1 LPIN1 LPIN2 LPIN3 LRFN3 LRMDA LRP1 LRP5 LRPAP1 LRRC27 LRRC59 LRRC8B LRRC8C LRRFIP1 LSM10 LSM2 LTBP1 LTBP3 LY75 LYN LYNX1 LZTS2 MACC1 MACF1 MACROD1 MACROH2A2 MAD1L1 MADD MAG MAMDC2 MAMSTR MAN1C1 MAN2C1 MAP1B MAP1LC3B2 MAP3K11 MAP3K6 MAPK15 MAPK8IP3 MARCKSL1 MARVELD1 MBNL2 MBP MCF2L MDFIC MED15 MEDAG MEGF6 MEIS1 MFSD2B MGMT MIDN MIER2 MINPP1 MKNK2 MLPH MLXIP MMP14 MMP20 MMP26 MMRN1 MON1A MORF4L1 MOSPD3 MOV10L1 MPDU1 MPP3 MPP4 MPP7 MPPED2 MRM3 MROH6 MTA1 MTHFD1L MTHFSD MTMR7 MTSS1 MTUS1 MUC2 MUC5B MUC7 MXRA7 MYH9 MYL9 MYO10 MYO18A MYO1C MYO7B MYOD1 MYOF NACAD NADK NADSYN1 NBPF3 NCALD NCKAP1L NCKAP5L NCLN NCOR2 NDST4 NDUFS7 NDUFS8 NEDD9 NEU1 NEURL3 NEURL4 NFATC1 NFIC NFIX NGEF NHSL1 NHSL3 NINJ1 NISCH NLRP12 NMUR1 NOS2 NOSTRIN NPFF NPFFR1 NPHP4 NPTX2 NR1H4 NR2F6 NRG1 NRN1L NRP2 NSFL1C NT5C3A NT5E NTM NUMA1 NXN NXPE3 ODAD1 OGFOD3 OGG1 OSBPL5 OSCP1 OTOF OTULINL P2RX5 P4HA2 P4HB PACRG PACSIN1 PALD1 PALMD PAMR1 PAOX PAQR9 PARM1 PARP10 PARP12 PARP4 PBX2 PC PCCA PCDH1 PCGF3 PCOLCE PCSK6 PDCD1 PDE4DIP PDGFA PDIA5 PDLIM2 PDLIM4 PEBP4 PELI3 PEX5 PEX6 PEX7 PGGT1B PHACTR1 PHETA2 PIEZO1 PIK3R2 PIK3R6 PIP4K2A PIP4P2 PIP5K1C PKD2 PKN1 PKNOX2 PLA2G4D PLAGL1 PLBD1 PLCB2 PLCE1 PLCH1 PLEKHA2 PLEKHB1 PLEKHS1 PLIN3 PLXNA1 PMEPA1 PNPLA1 POLR2A POLR2C POMGNT2 POMT2 POP7 POR POU6F2 PPARGC1A PPDPF PPFIA1 PPIL1 PPM1G PPM1H PPP1R13B PPP1R14A PPP1R1B PPP1R3B PPP1R3E PPP2R3A PRAP1 PRB3 PRDM1 PRDM16 PRKAG2 PRKCZ PRKN PRL PRMT7 PRMT8 PRND PROKR1 PRPF8 PRR5L PRRC1 PRRC2A PRRX1 PRX PSD3 PSTPIP2 PTDSS1 PTDSS2 PTER PTP4A3 PTPN23 PTPN6 PTPRE PTPRF PTPRN2 PTPRU PWWP2B PXDC1 PXDN PXN PYCR1 QPRT R3HDM4 RAB11FIP3 RAB34 RAD9A RADIL RAP1A RAP1GAP RAP1GAP2 RAPGEF4 RARA RASA3 RASAL2 RASAL3 RASGEF1C RASIP1 RASL11B RASSF1 RASSF2 RASSF5 RASSF8 RAX2 RBFOX2 RBFOX3 RBM17 RBM24 RBM33 RBM47 RBMS1 RBPMS RCOR1 RCVRN REEP4 RETREG1 RFC2 RFLNA RFTN2 RFX2 RGL2 RGL3 RGMA RGS10 RGS12 RGS14 RGS17 RGS7BP RHBDF2 RHBDL2 RHOBTB1 RHOD RHOH RIC8B RIN2 RING1 RLN3 RNF144A RPL22 RPRM RPS15 RPS6KA2 RPS6KA4 RPTOR RPUSD3 RSAD1 RSU1 RTEL1 RTKN RTN3 RTN4RL1 RUNX1T1 RUNX3 RYBP S100A16 SAMM50 SART1 SASH1 SATB1 SCML4 SCN4A SDC4 SDCBP2 SDK1 SDK2 SEC14L1 SEC61A1 SECTM1 SEMA3B SEMA4B SEPHS1 SERP2 SERPINA6 SERPINB6 SERTAD2 SETD1B SH2B2 SH3PXD2A SH3RF3 SH3TC1 SHANK2 SIDT2 SIK3 SIX2 SIX5 SKAP1 SLAMF7 SLC12A4 SLC12A7 SLC16A3 SLC17A7 SLC1A5 SLC22A12 SLC22A23 SLC25A23 SLC27A1 SLC2A7 SLC35C1 SLC37A1 SLC38A10 SLC38A11 SLC38A7 SLC44A2 SLC45A2 SLC45A4 SLC46A1 SLC49A4 SLC4A2 SLC6A11 SLC6A9 SLC7A10 SLC7A2 SLC7A4 SLC7A8 SLC8A3 SLC9A3 SLC9D1 SLCO5A1 SLIT3 SLMAP SMAD7 SMIM24 SMOC2 SMTN SNRPC SNTG2 SNX20 SNX31 SNX8 SORBS1 SORBS2 SORCS2 SPATA18 SPATA20 SPATA46 SPEF1 SPG7 SPIDR SPOCK1 SPOPL SPSB1 SRM SRSF1 SSBP3 SSH1 SSPN ST3GAL1 ST6GALNAC1 ST7 ST8SIA2 STAC2 STARD13 STK24 STK25 STK32C STMN4 STRA6 STX2 SUGP1 SUMF2 SUN2 SUSD2 SVIL SYNC SYNE1 SYNE3 SYNGAP1 SYNGR1 SYNPO2 SYNPO2L SYT15 TACC1 TADA2B TAFA2 TAFA3 TBC1D14 TBC1D16 TBC1D21 TBC1D22A TBC1D23 TBC1D8 TBCD TBX1 TBX3 TBXAS1 TBXT TCEA2 TCERG1L TCF23 TCF25 TCF3 TCIRG1 TCN1 TDRD10 TDRP TECPR2 TEK TEKT5 TET1 TFAP2B TFAP4 TFDP1 TFF2 TGIF1 TGM2 TH THAP4 THBS1 THRA TINCR TIPE1 TLCD5 TLDC2 TLE3 TLR1 TMC2 TMEM119 TMEM120A TMEM131 TMEM132C TMEM190 TMEM237 TMEM25 TMEM263 TMEM51 TMEM53 TMEM61 TMEM86B TMEM88 TMEM98 TMTC4 TNF TNFSF8 TNK2 TNNT3 TNS2 TNXB TOLLIP TOM1 TOMM40L TP73 TPCN2 TPO TRAF1 TRAP1 TRAPPC12 TRAPPC9 TRARG1 TREML1 TRIM21 TRIM26 TRIM27 TRIM3 TRIM40 TRIM41 TRIM47 TRIM65 TRIO TRMT44 TRMT61A TRPM1 TRPM4 TRPM5 TRPV3 TRPV4 TRRAP TSKU TSLP TSNARE1 TSPAN8 TSPAN9 TTBK1 TTK TULP1 TVP23A TYK2 UBR4 UHRF1 UNC13D UNC5A UNC5D UNG UNKL USP22 USP42 UVSSA VARS1 VAV2 VENTX VGLL4 VMP1 VPS52 VSTM4 WDFY4 WDR1 WDR25 WDR64 WIPF1 WIPI2 WNT5B WWOX WWP1 XKR6 XRCC1 XXYLT1 YTHDC1 YTHDF2 ZBTB12 ZBTB16 ZBTB20 ZBTB22 ZBTB38 ZBTB4 ZBTB7A ZCCHC14 ZDHHC14 ZFHX3 ZFP41 ZFPM1 ZFYVE21 ZFYVE28 ZKSCAN7 ZMIZ1 ZNF217 ZNF267 ZNF343 ZNF354C ZNF365 ZNF423 ZNF490 ZNF501 ZNF513 ZNF608 ZNF668 ZNF844 ZSWIM4

Column: 41598_2017_3682_MOESM2_ESM.xls-ST3-Supplementary_table_3_Correlation_between_methylation_and_gene_expression
Caption: to increase the possibility of identifying true positive results. Single CpG-level analysis resulted in 53,37**1**  Supplementary Dataset 1
Genes (153): ADAM19 ADAMTS1 AFF1 AKAP13 AMMECR1L ANKRD55 ANTXR2 AP2A2 APOD AQP11 ARHGAP24 ARL15 ARMC2 ARNT ARSG ASF1A ATP8B4 ATXN1 BACE1 BCL3 C1QTNF7 C1S CALD1 CAMK1 CAMTA1 CAMTA2 CARD14 CCNF CDC42BPB CDK6 CDV3 CHSY1 CLDN15 COL25A1 COL4A2 COL5A2 COL6A3 CORO1C CREB5 CTDSP2 CTTN CXCL13 CYGB CYTH3 DAPK1 DENND2B DENND2D DPYSL2 EPB41L2 ETS2 FAM171A1 FAM81A FARP1 FAT3 FBXL7 FGF14 FILIP1L FKBP5 FLNB FMNL2 FOXP1 FYN GAB2 GRAMD2B GSG1L HMG20A HOXA3 HSF1 HTRA4 IFT38 IL33R ITGAE ITGBL1 JAK3 KCNAB3 KCTD5 KIAA0586 KLF7 KLHL33 KRCC1 KRT23 KSR1 LAMA4 LCLAT1 LRRK1 LTBP1 MAD1L1 MAPK14 MASP1 MCF2L MKNK2 MYO1G NID1 NNT ODAD4 PALLD PBX1 PCBP3 PDE11A PDLIM1 PDLIM2 PDS5B PHC2 PIK3CD POMGNT1 PRKAR1B PRKCE PRMT5 PTCH1 PTPRN2 PVR PYGM RABGAP1L RASA3 RASSF8 RBPMS RFTN1 RUNX3 SCAMP2 SDC2 SDK2 SLC30A4 SLC38A9 SLC9D1 SMC4 SMPDL3A SNX29 SPAG16 SPAG7 ST6GALNAC3 STX8 TBX3 TDO2 TDRP TEK TGFB3 TLK1 TMEM184C TMEM45A TNIP3 TOP2B TRAF3IP2 TRIM26 TRPM1 TULP4 UBAC2 UNC5B VCAM1 VPS13B WSB1 ZCCHC14 ZNF436 ZNF516

Column: 41598_2017_3682_MOESM2_ESM.xls-ST3-Unnamed_1
Caption: to increase the possibility of identifying true positive results. Single CpG-level analysis resulted in 53,37**1**  Supplementary Dataset 1
Genes (155): ACACA ADAM19 ADAMTS1 AFF1 AKAP13 AMMECR1L ANKRD55 ANTXR2 AP2A2 APOD AQP11 ARHGAP24 ARL15 ARMC2 ARNT ARSG ASF1A ATP8B4 ATXN1 BACE1 BCL3 C1QTNF7 C1S CALD1 CAMK1 CAMTA1 CAMTA2 CARD14 CCNF CDC42BPB CDK6 CDV3 CHSY1 CLDN15 COL25A1 COL4A2 COL5A2 COL6A3 CORO1C CREB5 CTDSP2 CTTN CXCL13 CYGB CYTH3 DAPK1 DENND2B DENND2D DPYSL2 EPB41L2 ETS2 FAM171A1 FAM81A FARP1 FAT3 FBXL7 FGF14 FILIP1L FKBP5 FLNB FMNL2 FOXP1 FYN GAB2 GRAMD2B GSG1L HMG20A HOXA3 HSF1 HTRA4 IFT38 IL33R ITGAE ITGBL1 JAK3 KCNAB3 KCTD5 KIAA0586 KLF7 KLHL33 KRCC1 KRT23 KSR1 LAMA4 LCLAT1 LRRK1 LTBP1 MAD1L1 MAPK14 MASP1 MCF2L MKNK2 MYO1G NID1 NNT NOX5 ODAD4 PALLD PBX1 PCBP3 PDE11A PDLIM1 PDLIM2 PDS5B PHC2 PIK3CD POMGNT1 PRKAR1B PRKCE PRMT5 PTCH1 PTPRN2 PVR PYGM RABGAP1L RASA3 RASSF8 RBPMS RFTN1 RUNX3 SCAMP2 SDC2 SDK2 SLC30A4 SLC38A9 SLC9D1 SMC4 SMPDL3A SNX29 SPAG16 SPAG7 ST6GALNAC3 STX8 TBX3 TDO2 TDRP TEK TGFB3 TLK1 TMEM184C TMEM45A TNIP3 TOP2B TRAF3IP2 TRIM26 TRPM1 TULP4 UBAC2 UNC5B VCAM1 VPS13B WSB1 ZCCHC14 ZNF436 ZNF516

Column: 41598_2017_3682_MOESM2_ESM.xls-ST3-Unnamed_6
Caption: to increase the possibility of identifying true positive results. Single CpG-level analysis resulted in 53,37**1**  Supplementary Dataset 1
Genes (84): ADAM19 ADAMTS1 AFF1 AMMECR1L AP2A2 AQP11 ARL15 ARMC2 ARSG ASF1A ATP8B4 BCL3 CAMK1 CAMTA1 CCNF CDC42BPB CHSY1 CLDN15 COL4A2 COL5A2 CORO1C CTDSP2 CXCL13 CYGB CYTH3 DAPK1 DENND2B DPYSL2 ETS2 FAM171A1 FAM81A FAT3 FBXL7 FGF14 FKBP5 FMNL2 FYN HMG20A HSF1 IFT38 ITGAE JAK3 KCNAB3 KCTD5 KIAA0586 KLF7 KLHL33 KRCC1 KRT23 KSR1 LRRK1 MCF2L MYO1G NID1 ODAD4 PBX1 PDLIM1 PDS5B PRKCE RABGAP1L RASA3 RFTN1 SCAMP2 SDC2 SDK2 SLC38A9 SLC9D1 SMPDL3A SNX29 SPAG16 STX8 TDRP TEK TGFB3 TLK1 TMEM184C TMEM45A TNIP3 TOP2B TRIM26 TRPM1 UNC5B ZCCHC14 ZNF516

Column: 41598_2017_3682_MOESM2_ESM.xls-ST8-Supplementary_table_8_CPM_values_for_transcripts_used_in_methylation-gene_expression_correlation_analyses
Caption: to increase the possibility of identifying true positive results. Single CpG-level analysis resulted in 53,37**1**  Supplementary Dataset 1
Genes (451): ABCA4 ABI1 ABL1 ABR ACACB ACR ADA2 ADAM19 ADAMTS1 ADAMTS14 ADCY9 ADD1 ADGRD1 ADGRG1 AFF1 AGAP2 AGAP3 AHNAK AKAP13 AKT1 ALDH16A1 AMMECR1L ANKRD44 ANKRD55 ANO1 ANTXR2 ANXA13 AOPEP AP2A2 APOD AQP11 ARHGAP15 ARHGAP22 ARHGAP24 ARHGAP45 ARHGEF10 ARHGEF17 ARHGEF3 ARL15 ARMC2 ARNT ARSG ASAP2 ASF1A ASPSCR1 ATAD2B ATP2A3 ATP6V0A4 ATP8B4 ATRN ATXN1 ATXN2 ATXN7L1 BACE1 BANP BCAS3 BCL3 BMPR2 C1QTNF7 C1QTNF9B C1S C1orf21 CALD1 CAMK1 CAMK1D CAMTA1 CAMTA2 CAPN9 CARD14 CARMIL2 CASZ1 CCDC127 CCDC88C CCN4 CCNF CD248 CDC42BPB CDK5RAP1 CDK6 CDON CDV3 CENPB CFD CHCHD3 CHN1 CHSY1 CIRBP CLDN15 CLEC16A CLYBL CNTN4 CNTNAP5 COL1A1 COL25A1 COL28A1 COL4A1 COL4A2 COL5A2 COL6A3 CORO1C CORO2B CPNE2 CPSF3 CREB3L2 CREB5 CSGALNACT1 CSTF3 CTBP2 CTDSP2 CTSC CTSK CTTN CUX1 CXCL13 CYGB CYP19A1 CYTH3 DAPK1 DCBLD1 DDR2 DDX10 DENND1C DENND2A DENND2B DENND2D DENND3 DHRS7B DIP2C DMKN DNAAF5 DOK4 DOK7 DPM2 DPT DPYSL2 DRC10 DYSF EEFSEC EIF4G3 EML1 EP400 EPB41L2 EPDR1 EPHX2 EPS15 ERMAP ETS2 EXOC6B EXT1 FAM171A1 FAM178B FAM81A FARP1 FAT3 FBXL14 FBXL7 FGF14 FHIT FILIP1L FKBP5 FLNB FLT1 FMNL1 FMNL2 FOXK1 FOXP1 FRMD6 FSTL4 FYN GAB2 GALNT2 GIGYF1 GLIS1 GNA12 GNG7 GPR18 GPR183 GRAMD2B GRAMD4 GRB2 GSG1L GTF3C1 HDAC4 HECW1 HGD HMG20A HNRNPLL HOXA3 HSF1 HTRA4 IFT38 IGF2R IGFBP7 IL24 IL33R INHBA INPP5A ISLR ITGA9 ITGAE ITGBL1 ITSN2 JAK3 JAZF1 JMJD1C KATNIP KCNAB2 KCNAB3 KCNK2 KCTD5 KIAA0586 KIF26B KLF7 KLHL29 KLHL33 KMT2C KRCC1 KRT23 KSR1 LAMA4 LANCL2 LCLAT1 LDB2 LFNG LHFPL2 LNX1 LOXL2 LRFN1 LRMDA LRRC8C LRRK1 LSP1 LTBP1 LY6E LYSMD4 LYVE1 MAD1L1 MAFK MAML2 MAPK14 MASP1 MBNL2 MCF2L MCTP2 MEF2D MEIS1 MGRN1 MKNK2 MSRA MTSS2 MXRA7 MYO1F MYO1G MYOC NCOR2 NFATC1 NFIC NID1 NID2 NIN NLK NNT NTMT2 NTN1 NTN5 NUB1 NXN ODAD4 OGDH OLFML2B OSBPL9 OXCT1 P3H2 P4HA2 PALLD PANK3 PARD3 PBX1 PCBP3 PCCA PCGF3 PDE11A PDLIM1 PDLIM2 PDLIM4 PDS5B PHC2 PHF1 PIK3CD PLCB2 PLD1 PLEKHA2 PLEKHF1 PLEKHG6 PLOD2 PLXNA2 PLXNA4 POMGNT1 PPARD PPARG PPFIA1 PPP1R12B PPP2R5C PPT2 PRDM16 PRICKLE2 PRKAG2 PRKAR1B PRKCA PRKCE PRKD1 PRMT5 PRR4 PRRT1 PTCH1 PTGR3 PTK7 PTPRN2 PVR PXDNL PYGM PYGO1 RABGAP1L RAI14 RAMP1 RAP1GAP2 RASA3 RASAL3 RASSF8 RBMS3 RBPMS REEP5 RFTN1 RGS14 RIN2 RLBP1 RRBP1 RUNX3 RUSC1 RUSC2 SAMD12 SAMD8 SCAMP2 SCEL SDC2 SDK2 SERPINC1 SH3RF3 SHROOM3 SIDT1 SIL1 SLC1A2 SLC25A13 SLC25A17 SLC30A4 SLC38A9 SLC9D1 SMAD6 SMC4 SMG6 SMOC2 SMPDL3A SNX29 SPAG16 SPAG7 SPON2 SPOP SRBD1 SSBP4 SSH1 ST14 ST6GALNAC3 STARD13 STAT4 STRA6 STX8 SUMO3 TANC1 TARS1 TAS2R19 TBCD TBX3 TCEA2 TCF23 TDO2 TDRP TEK TGFB1I1 TGFB3 THADA THAP4 THSD4 TLE3 TLK1 TMCO4 TMEFF2 TMEM184C TMEM45A TMTC2 TNIP3 TNXB TOP2B TPCN2 TPPP3 TRAF3IP2 TRERF1 TRIM26 TRIP10 TRIP12 TRPC1 TRPM1 TSSK3 TTC7A TTF2 TTLL5 TTYH3 TULP4 TWIST2 UBAC2 UBASH3B UGGT2 ULK4 UNC5B UQCRH USP42 VCAM1 VGLL4 VPS13B VPS52 WASF3 WDR82 WSB1 WWOX XPO7 XYLT1 ZBTB16 ZBTB20 ZBTB4 ZCCHC14 ZDHHC1 ZEB2 ZFHX3 ZFPM2 ZHX1 ZMIZ1 ZNF385A ZNF436 ZNF438 ZNF516 ZNF710 ZRANB1
